Source: Rummagene, which extracts columns of genes from supplementary tables. Genes are given as human symbols even where the study used another organism, and not in the table's order.

Genes (40): GAST, CD79B, PCSK2, CD79A, IFI27, JCHAIN, KRT5, KRT13, CXCL9, IFI6, KRT17, CXCL11, KRT14, CXCL10, APOA4, UNC79, APOA1, FABP1, MUC16, FGB, AHSG, IFITM1, UGT1A1, IFIT1, CD22, SCG2, OAS1, MX1, MUC4, SCG3, CYP3A4, CCR3, FGF19, BLK, IFIT3, MUC21, CPLX2, CCL21, APOB, CD19
Column: mmc4.docx-0-node1
Caption: Supplemental Table 4_PLAAT4_PPIProtein to protein interactions of PLAAT4

Genes (42): NTS, KRT4, KRT6A, OAS1, VGF, UGT1A3, SNAP25, KRT5, CD22, CD79B, OAS2, KRT17, CXCR5, FABP1, PPBP, APOC3, FGB, APOB, MUC4, CXCL10, IFIT1, SCG3, HMGCS2, KLB, SERPINA10, MX1, IFITM1, CXCL9, UNC80, MTTP, IGLL5, CXCL11, HRG, CD79A, UGT1A1, APOA1, SCG5, MUC6, IFI6, MUC21, OASL, IFIT3
Column: mmc4.docx-0-node2
Caption: Supplemental Table 4_PLAAT4_PPIProtein to protein interactions of PLAAT4

Paper: PMC9450081
